Source: Rummagene, which extracts columns of genes from supplementary tables. Genes are given as human symbols even where the study used another organism, and not in the table's order.

Genes (140): ABCA1, ABHD14B, ABHD5, ACTA2, ADM, AK1, APOL3, APRT, ARG1, ASCC2, ATF5, AVIL, BCL2A1, BEX1, BRCA1, C12orf57, C1QB, C1QC, CAMP, CASP1, CASP5, CCR1, CD163, CD19, CD22, CD79A, CD79B, CEACAM6, CEACAM8, CHD1, CISH, CLC, CNTNAP2, CRIP2, CYBB, CYBRD1, CYP1B1, DAAM2, DDIT3, DEFA4, DGAT2, DNAJC13, DNMT1, DPM2, DRAP1, EFHC2, EIF2AK2, EPB41L3, EPHB4, F12, FCER2, FFAR2, FIS1, GATA1, GGH, GNB4, GPR84, HERC5, HGD, HP, ID3, IFI27, IFI6, IFIT2, IL18R1, IL1R2, IL1RAP, IMPDH2, JAK2, JAZF1, JUP, KIAA0319L, KIAA1958, KLRB1, LCN10, LMNB1, LY6E, LY96, MAOA, MARCKS, MATK, MFNG, MT1X, MX2, NAIP, NCR3, NOG, OLR1, ORM1, PARP11, PDZK1IP1, PGLYRP1, PIK3AP1, PLSCR1, PRSS33, PTP4A3, RAB36, RASEF, RGL2, RICTOR, RPL22, RPS15, RPS28, RPS5, S100P, SAMSN1, SERPING1, SESN3, SLC11A1, SLC26A8, SLC45A3, SLFN13, SLPI, SPTLC2, SYCP1, TCEA2, TCL1A, TCN1, TCN2, TESC, TGM3, TMEM88, TNFAIP6, TNFSF10, TNFSF13B, TOPORS, TPST1, TRAPPC6A, TRIB2, TRIM25, TST, UBE2S, UBL7, VNN1, VSIG4, WSB1, XRN1, ZNF438, ZNF467, ZNF608
Column: Table_2.xlsx-IS-Table_S2_Differential_expressed_genes_identified_between_IS_patients_and_heathy_controls; Table_2.xlsx-IS-Unnamed_4; Table_2.xlsx-IS-Unnamed_5; Table_2.xlsx-COVID-19-Table_S2_Differential_expressed_genes_identified_between_COVID_patients_and_heathy_controls; Table_2.xlsx-COVID-19-Unnamed_4; and 1 more
Caption: and we found 140 common DEGs between COVID-19 and IS ( Figure 2C , **Table S2**)  Click here for additional data file

Paper: PMC10030956
